Paper: PMC12183113
Gene lists read by software from the paper's tables and supplementary files (Rummagene). Names were converted to human gene symbols, whatever the organism studied; row order is not kept.

Column: ALZ-21-e70401-s001.xlsx-Supplementary_Table_18-Unnamed_1
Genes (264): ACBD6, ACBD7, ACSM5, ADIRF, ADNP, ADPGK, AFAP1, AJAP1, AKAP6, ARAP3, ARL4C, ARMC9, ASB1, ATL3, ATP6AP2, ATXN3, AZI2, BCAR1, BICD1, BMP5, BNIP1, BPNT2, BTAF1, CARF, CBLN1, CCN2, CCP110, CD5L, CELF6, CHADL, CHD3, CHST6, CNN2, CNPY2, COQ8B, CSPG5, CXCL12, CYTH3, DACT3, DAPK3, DCAF5, DCP2, DDX28, DHH, DLG5, DNMT1, DOK4, DSC2, ECM1, ECM2, EED, EGFL7, EGFL8, ELN, EMC8, EMP3, ENPP5, ERCC2, EXTL2, FAM3C, FARP2, FBLN7, FBXW2, FER, FGD5, FGL2, FHL3, FMNL1, FMNL3, FOLR2, FOXG1, FRMD8, FRS2, FZD7, GATB, GCHFR, GDF11, GMIP, GRN, GRWD1, GTPBP4, GULP1, HCK, HEMK1, HMCES, HMGN1, HOOK2, HOOK3, HPF1, HPS6, HTR5A, IFIT2, IGFBP3, IPO13, IRAK1, ITIH3, ITPR3, KCNN3, KDM3B, KIFC2, KLK6, KLKB1, KRI1, KRIT1, LAMP5, LOXL3, LOXL4, LRP2, LSM10, MAPK8IP2, MCTP1, MED16, MED23, MEGF6, METRN, MFAP2, MGP, MLF1, MLH1, MLIP, MMRN1, MOCS1, MRC2, MRM2, MRTFA, MT1F, MT3, NACC2, NAV3, NBR1, NCOA2, NEIL2, NET1, NEXN, NOA1, NOS1AP, NOS3, NOSIP, NR3C1, NRF1, NSUN4, NUP85, OAF, OBSL1, OCLN, OLFM4, P4HA1, PALM2AKAP2, PALMD, PARP9, PCID2, PCSK6, PDGFB, PDGFC, PDK4, PECR, PGAP1, PHC3, PLOD1, PLPP1, PMEL, PNKD, PNKP, POLDIP3, PPIL2, PPIL4, PPP1R2, PRORP, PRRC1, PSMD9, PTBP3, PTH, PTMA, PTN, PXDN, QTMAN, RASD1, RBKS, RBM5, RELL1, RETN, RFC3, RGL2, RING1, RIOK3, RIPK1, RNF14, RNF34, RNH1, RPAP1, RRAD, RUSC2, SARNP, SASH1, SDC4, SDK1, SELENOP, SENP3, SGK2, SGK3, SHC2, SIK2, SMAD2, SMG5, SMG8, SMOC1, SNX33, SOS2, SP100, SP3, SPEN, SRPX2, SSX2IP, STAC2, STAG2, STS, SULF1, SULF2, SYT13, SYT16, SZT2, TAB3, TAMALIN, TBPL1, TCAIM, TCEA1, TEFM, TELO2, TEN1, TEP1, TFB2M, THSD4, TIMM23, TLK2, TMA7, TMCC2, TMCC3, TNK2, TNKS, TRMT61A, TRPV2, TRUB2, TTC28, TTC38, TTC9B, TTLL7, TYRP1, UBL5, UBQLN2, UBR7, UHRF2, UQCRB, UQCRH, USP18, VCAM1, VEGFB, VTI1A, WDR18, WDTC1, WNT2B, XAB2, YIF1B, YPEL4, ZMYM2
